Paper: PMC3681722
Source: Rummagene, which extracts columns of genes from supplementary tables. Genes are given as human symbols even where the study used another organism, and not in the table's order.

Column: 1755-8794-6-18-S6.docx-1-Gene
Caption: of CCNA2, CCNB1, TOPA2, SKP2, HDAC8, and PPM1L, in contrast to PHKs (Additional file **6**)  Additional file 6Effect of CDV on ‘cell cycle’ and ‘DNA replication, recombination, and repair’ in HPV- cells. Genes modulated by CDV in HaCaT and/or PHKs that are involved in pathways related to ‘cell cycle’ and ‘DNA replication, recombination, and repair’  Click here for file
Genes (18): TNC CCNA2 ABCG2 DEPDC1 CCNB1 NUF2 NUPR1 MKI67 TP63 MAP3K8 TOP2A ALOX5 TGFB2 BUB1 PBK SPC25 DLGAP5 SSPN

Column: 1755-8794-6-18-S6.docx-2-Gene
Genes (21): ALDH6A1 SERPINB5 PPM1L NR2F1 ALDH3A2 KIF23 CCND2 MCM6 CDC25C IL1A SERPINE2 SNAI2 AKT3 GADD45A HDAC8 FOS CDKN1A NFIB ESR1 SKP2 IL6

Column: 1755-8794-6-18-S6.docx-3-Gene
Genes (40): KAT2B CCNE2 CTNNB1 CDK6 CDK1 ORC6 CDC25A MDM2 KIF11 BIRC5 RRM2B PLAGL1 BRCA1 CDC23 ALDH1A1 CDC7 DRAM1 CYP1A1 PIDD1 NCOA7 ALDH7A1 STAG1 GSTT2 CKS2 TP53INP1 NFIA PMAIP1 PCNA RFC3 ANAPC7 GEN1 NBN CDC6 ALDH1L1 DHFR RAD51 TP53I3 CDT1 GSTM3 TP53AIP1
